Paper: PMC12335477
Source: Rummagene, which extracts columns of genes from supplementary tables. Genes are given as human symbols even where the study used another organism, and not in the table's order.

Column: 41598_2025_Article_11861.nxml-Table_4-Benchmark
Genes (6): ATP5PF, F10, F5, F7, F8, F9
